Paper: PMC6249775
Gene lists read by software from the paper's tables and supplementary files (Rummagene). Names were converted to human gene symbols, whatever the organism studied; row order is not kept.

Column: 13287_2018_1066_MOESM1_ESM.docx-0-Gene_Name
Caption: Three pairs of cell populations of young and old hMDSCs, both non-transduced (passage **1**)  Figure S1. Young and old hMDSCs exhibit similar oxidative stress resistance. Young and old hMDSCs were cultivated in media containing 500 and 650 μM H2O2 for 24 h in the presence of PI (which labels dead cells) and imaged using a live imaging system. The number of surviving cells and cell survival rate was quantified. (A and B) Comparison of cell survival of the young 1 and old 1 donor cells at 500 μM and 650 μM H2O2 respectively. (C and D) Comparison of cell survival of the young 2 and old 2 donor cells at 500 and 650 μM H2O2 respectively. (E and F) Comparison of cell survival of the young 3 and old 3 donor cells at 500 μM and 650 μM H2O2 respectively. No differences were observed at either concentration for young and old donors. Notably, all hMDSCs were highly resistant to oxidative stress using H2O2, with survival rates at 650 μM being > 50% for most of the cell populations tested. Table S1. primers information. (DOCX 296 kb)
Genes (7): SOX9, RUNX2, GPX1, GAPDH, MT-CO2, IGF1, IGF2
